Source: Rummagene, which extracts columns of genes from supplementary tables. Genes are given as human symbols even where the study used another organism, and not in the table's order.

Genes (10): HMGB3 PSMD6 ST7L LRFN1 ZNG1A HDGF NRAS NR1D1 LEMD1 C3orf38
Column: Table_1.docx-0-Gene
Caption: biological replicates of each gene were performed at least three times during RT-qPCR analysis. **Supplementary Table 1**  Click here for additional data file

Paper: PMC9393426
